Paper: PMC3695063
Gene lists read by software from the paper's tables and supplementary files (Rummagene). Names were converted to human gene symbols, whatever the organism studied; row order is not kept.

Column: v1.xml-Table_1-Gene_symbols
Genes (21): NNMT MTR PON1 MTHFD2 SLC19A1 SHMT1 TCN2 AHCY AMD1 FOLR1 TCN1 SHMT2 MTHFD1 CBS BHMT TYMS CTH CHDH MTHFR DHFR MTRR
